Paper: PMC2665168
Source: Rummagene, which extracts columns of genes from supplementary tables. Genes are given as human symbols even where the study used another organism, and not in the table's order.

Column: v1.xml-Table_2-Gene_symbol
Genes (62): PDLIM1, MOGS, CHMP1A, ARSB, RABGGTA, STX8, SPTAN1, ERAP1, EXOC5, MANBA, NUP210, PDIA6, RUVBL2, HLA-DPA1, GLYR1, GTPBP2, PEF1, HYOU1, GTF2H1, POLDIP3, SSU72, UIMC1, DENND1A, SLC25A39, ASAH1, CSNK2B, HEBP2, MTOR, SCIMP, TIMELESS, CSTF2T, PRDX6, ECD, PLEC, SLAMF1, TMED5, RABEP1, AKNA, TAPBP, ALG12, PCSK7, SERPINH1, SLC3A2, COG5, TSPAN3, OAS1, ATG12, FBXO42, RNGTT, RRBP1, GRB2, SEC22C, DCTD, RTTN, LDLR, MRPL43, ERN1, SPPL3, EIF3D, RSU1, BTN2A2, PRPF8

Column: v1.xml-Table_2-SNP-gene_symbol
Genes (55): RABGGTA, ARSB, RUNDC3A, RRBP1, UBN1, OAS1, SPATA21, NUP210, PSTPIP1, GRB2, PLEC, PDLIM1, ALG12, COG5, PRPF8, EXOSC10, HMBS, PIP4K2A, DENND1A, POLH, MIP, SPATA33, SPTAN1, HEBP2, NKTR, RUVBL2, COL16A1, CISD2, EIF3D, CCDC18, HLA-DPA1, ATG12, CYB5R3, AKNA, RNGTT, ANKRD45, SERPINH1, SCIMP, UIMC1, ERAP1, AP5M1, NTN1, DCTD, RTTN, BAG6, GTF2H1, BTN2A2, PCM1, RSU1, TAPBP, LDLR, SSU72, PAFAH1B2, ERN1, ANXA7
